Paper: PMC8371040
Source: Rummagene, which extracts columns of genes from supplementary tables. Genes are given as human symbols even where the study used another organism, and not in the table's order.

Column: DataSheet_1.docx-0-Gene_Name
Caption: patients from the DFCI/MSKCC cohort (mean [SD] age, 62.5 [8.9] years; 37 [74%] men) (**Supplementary Figure 1**)  Click here for additional data file
Genes (20): ARID1A, ATM, CDKN1A, CREBBP, EP300, ERBB2, ERBB3, FAT1, FGFR3, KDM6A, KMT2C, KMT2D, MUC16, PIK3CA, RB1, RYR2, STAG2, SYNE1, TP53, TTN
